Paper: PMC3578399
Gene lists read by software from the paper's tables and supplementary files (Rummagene). Names were converted to human gene symbols, whatever the organism studied; row order is not kept.

Column: v1.xml-Table_1-Gene_Names
Genes (17): FGF20 SNCA ACMSD STX1B RAB29 GAK BST1 GBA1 MAPT GPNMB STBD1 STK39 SYT11 SCARB2 LRRK2 SREBF1 HLA-DRB5
